Paper: PMC8378768
Gene lists read by software from the paper's tables and supplementary files (Rummagene). Names were converted to human gene symbols, whatever the organism studied; row order is not kept.

Column: oncotarget-12-1651-s003.xlsx-Off_target_candidates_sgRNA_3-Unnamed_8; oncotarget-12-1651-s003.xlsx-Off_target_candidates_sgRNA_3-Unnamed_9
Genes (36): SOX5 CSMD3 GCGR TRIM75 PIGN PMVK DNAH8 ANKS1B PLCB1 HECA CSGALNACT1 NPAS3 NEBL NRXN3 TPH2 RARB HDAC7 DYNC2I1 PCNX2 BRINP3 IGFBP2 PTPRN2 BBX SHTN1 FAM184B SLC7A8 SGMS2 ADCY2 LRP2 PALLD TEX2 THAP10 CTNNA2 HS3ST4 RAP1A UMAD1

Column: oncotarget-12-1651-s003.xlsx-Off-target_candidates_sgRNA_6-Unnamed_8; oncotarget-12-1651-s003.xlsx-Off-target_candidates_sgRNA_6-Unnamed_9
Genes (40): DNAH17 GATA4 PIEZO1 KEAP1 SMCO4 MANSC1 IGFBP2 PEMT B4GALT2 FBRSL1 GAS2L2 NEDD9 C1orf159 SPATC1L AP2A2 ATAD3A ELFN2 INHA KDM4B PYGB ZNF277 ING5 PCDHAC1 SHC2 NINJ2 CD38 ITIH3 FAM184B PTPRS TBX6 GTPBP6 ACTR1B EEF2K RAB26 ATAD3B VILL CDYL2 CD24 GRHL1 TERT
